Gene lists read by software from the paper's tables and supplementary files (Rummagene). Names were converted to human gene symbols, whatever the organism studied; row order is not kept.

Genes (5): IFI44 IFI44L IFITM1 GAPDH LY6E
Column: 41065_2020_167_MOESM2_ESM.docx-0-IFI27
Caption: as the normalization control. All the primers for qRT-PCR were listed in Supplementary Table **2**  Additional file 2 Table S2. The sequences of the top five hub gene primers

Genes (13): IFI44 OAS1 LY6E IFI44L IFI6 OASL RSAD2 EIF2AK2 IFITM3 IFITM1 ISG15 PLSCR1 IFI27
Column: 41065_2020_Article_167.nxml--Gene_symbol
Caption: The PPI network of the **1**  The names, abbreviations and main functions of the 13 hub genesIFI27IFITM1IFI44IFI44LLY6EOASLIFI6OAS1ISG15RSAD2EIF2AK2PLSCR1IFITM3

Paper: PMC7778825
